Gene lists read by software from the paper's tables and supplementary files (Rummagene). Names were converted to human gene symbols, whatever the organism studied; row order is not kept.

Genes (6): ANGPTL4 PPARG CXCL8 FAS FABP4 LITAF
Column: TOMICROJ-12-71.nxml--Gene
Caption: **4**  Relative expression of genes implicated in metabolic and immune response in liver, muscle and jejunum mucosa according to experimental groups. 2FASFABP4FAT/CD36ApoBGluT2PPARGLITAFIL8FIAF

Paper: PMC5925865
